Gene lists read by software from the paper's tables and supplementary files (Rummagene). Names were converted to human gene symbols, whatever the organism studied; row order is not kept.

Genes (5): F9, F10, F8, F12, F11
Column: 10479_2020_Article_3871.nxml--Unnamed_0
Caption: the performance of the algorithms on solving multimodal and fixed-dimension multimodal benchmarks in Tables **4**  Computational outcomes of the algorithms in solving multimodal benchmark functionsF8F9F10F11F12F13F14

Paper: PMC7779111
